Paper: PMC7810542
Source: Rummagene, which extracts columns of genes from supplementary tables. Genes are given as human symbols even where the study used another organism, and not in the table's order.

Column: JIR2021-6661625.nxml--Gene_symbol
Caption: expression levels of these nine key factors were weighted by the LASSO regression coefficients (**Table 1**)  9-gene immune signatureHRIGSF5NKX2-3HLFALDH2IFIT2FXYD5CTSL1IFNAR1RNF216
Genes (10): ALDH2 CTSL FXYD5 HLF HR IFIT2 IFNAR1 IGSF5 NKX2-3 RNF216
